Source: Rummagene, which extracts columns of genes from supplementary tables. Genes are given as human symbols even where the study used another organism, and not in the table's order.

Genes (12): COL2A1, SOX9, BGLAP, CALD1, ACTA2, COMP, SPP1, ACAN, ADIPOQ, GAPDH, ALPL, LEP
Column: v1.xml-Table_2-Gene

Paper: PMC9271135
